Paper: PMC8990177 (part 1 of 2)
Source: Rummagene, which extracts columns of genes from supplementary tables. Genes are given as human symbols even where the study used another organism, and not in the table's order.

Column: mmc4.xlsx-pos_osteoclast_stat_new-ensembl_gene_id; mmc4.xlsx-pos_osteoclast_stat_new-hgnc_symbol
Genes (37): ATP6AP1, CALCR, CCN4, CSF1, CSF1R, CTNNB1, DCSTAMP, EFNA2, EPHA2, FARP2, FOXP1, GAB2, GLO1, GPC3, GPR183, GPR68, IREB2, JUNB, MAPK14, MITF, NPR3, OCSTAMP, OSCAR, OSTM1, SBNO2, SLC9B2, SNX10, TCIRG1, TF, TFRC, TGFB1, TNF, TNFRSF11A, TNFSF11, TRAF6, TREM2, TYROBP

Column: mmc1.xlsx-Upregulated_genes-ensembl_gene_id
Genes (1631): A2M, A4GNT, ABCA13, ABCA8, ABCB5, ABCC3, ABCC8, ABCG4, ABI3, ABLIM3, ABO, ABTB3, ACAN, ACKR1, ACKR5, ACOD1, ACP3, ACSL1, ACSL6, ACSM2A, ACSM5, ACTC1, ACTN1, ACVRL1, ADAM12, ADAM33, ADAMTS10, ADAMTS18, ADAMTS19, ADAMTS2, ADAMTS5, ADAMTS7, ADAMTS9, ADAMTSL2, ADAP1, ADARB2, ADCY4, ADCYAP1, ADGB, ADGRA2, ADGRE1, ADGRE2, ADGRE3, ADGRF4, ADGRF5, ADGRG3, ADGRG4, ADGRL4, ADH1B, ADIPOQ, ADIRF, ADORA1, AFAP1L1, AFAP1L2, AFF3, AGT, AGTR1, AGXT, AHSP, AIF1, AKR1C2, ALAS2, ALDH1A1, ALDH1A3, ALOX15, ALOX15B, ALPG, ALPL, ALPP, AMHR2, AMOTL2, ANGPT4, ANGPTL4, ANGPTL8, ANK1, ANKRD1, ANKRD22, ANKRD34B, ANKRD65, ANO1, ANPEP, AOAH, APCDD1, APLNR, APOA2, APOB, APOBEC3A, APOBR, APOC1, APOC2, APOC4, APOD, APOE, APOL4, AQP1, AQP8, AQP9, ARAP3, ARG1, ARHGAP24, ARHGAP29, ARHGAP8, ARHGEF10, ARHGEF15, ARMH1, ARPIN, ARPP21, ARRB1, ARRB2, ARSJ, ART4, ASB15, ASCL2, ASGR1, ASGR2, ASPA, ASPN, ASPNAT, ASTL, ATOH8, ATP1A2, ATP1A4, ATP1B2, ATP4A, ATP6V0D2, ATP8B4, AXL, AZU1, B3GNT5, B3GNT7, B3GNT8, BAIAP2, BARX2, BASP1, BCAM, BCL11B, BCL2A1, BCL6, BCL7A, BEX1, BGN, BHMT2, BICC1, BIRC7, BMF, BMP3, BMP5, BMX, BNIP5, BPI, BPIFB1, BPIFB4, BST1, BTNL3, BTNL8, C11orf87, C11orf91, C11orf96, C14orf180, C1QA, C1QB, C1QC, C1QTNF1, C1QTNF12, C1QTNF5, C1S, C1orf116, C1orf162, C2CD4B, C3, C3AR1, C4BPA, C5AR1, C7, C8B, CA1, CA12, CA2, CA4, CABP4, CABP5, CACNA1G, CACNA1H, CACNA1I, CADM3, CALCR, CALD1, CALY, CAMK1G, CAMK2A, CAMK2N1, CAMP, CAPSL, CASR, CASS4, CASZ1, CATSPERD, CAVIN1, CAVIN2, CBLL2, CCBE1, CCDC170, CCDC33, CCDC8, CCDC80, CCIN, CCK, CCL13, CCL19, CCL2, CCL20, CCL22, CCL24, CCL7, CCL8, CCM2L, CCN1, CCN2, CCN3, CCNA1, CCNJL, CCR4, CCR6, CCR7, CD101, CD14, CD163, CD177, CD1A, CD1B, CD1C, CD1E, CD2, CD209, CD22, CD247, CD248, CD300E, CD300LB, CD300LD, CD300LF, CD300LG, CD34, CD36, CD3D, CD3G, CD4, CD40LG, CD5L, CD68, CD7, CD72, CD80, CD81, CD83, CD84, CD8A, CD93, CDA, CDC42EP5, CDCP1, CDH11, CDH16, CDH5, CDH6, CDO1, CDR2L, CDX2, CEACAM3, CEACAM4, CEACAM6, CEACAM8, CEBPA, CEBPD, CEBPE, CES1, CETP, CFAP221, CFAP45, CFAP97D1, CFD, CFP, CGA, CH25H, CHI3L1, CHL1, CHRDL1, CHRNA1, CHRNA4, CHST1, CHST13, CIDEA, CILP2, CIMAP1D, CLC, CLCA2, CLCN1, CLDN1, CLDN10, CLDN5, CLEC10A, CLEC12A, CLEC12B, CLEC14A, CLEC17A, CLEC1B, CLEC3B, CLEC4C, CLEC4D, CLEC4E, CLEC4F, CLEC4G, CLEC4M, CLEC5A, CLEC6A, CLMP, CLTCL1, CLXN, CMKLR1, CMTM2, CMTM3, CMTM5, CNDP1, CNIH2, CNKSR3, CNMD, CNN1, CNR1, CNR2, CNRIP1, CNTFR, CNTNAP3, COL12A1, COL14A1, COL15A1, COL16A1, COL17A1, COL18A1, COL1A1, COL23A1, COL26A1, COL2A1, COL3A1, COL4A1, COL4A2, COL5A1, COL5A3, COL6A1, COL6A2, COL6A5, COL8A1, COL8A2, COLEC12, CORO2A, CORO2B, COX4I2, COX6A2, COX7A1, COXFA4L3, CP, CPA3, CPB1, CPLX4, CPM, CPN2, CPNE2, CPXM1, CPZ, CR1, CR1L, CRABP1, CRB1, CRH, CRISP2, CRISP3, CRISPLD2, CRTAC1, CRTAM, CRYAB, CRYBA4, CRYBG1, CSF1, CSF1R, CSF2RA, CSF3, CSF3R, CSNK1A1L, CST7, CSTA, CTBP2, CTRB2, CTRC, CTSB, CTSE, CTSG, CTSL, CTTNBP2NL, CX3CL1, CXCL1, CXCL10, CXCL11, CXCL12, CXCL14, CXCL16, CXCL2, CXCL3, CXCL5, CXCL6, CXCL8, CXCL9, CXCR1, CXCR2, CYGB, CYP19A1, CYP1B1, CYP26B1, CYP27A1, CYP27C1, CYP2S1, CYP4F2, CYP4F22, CYP4F3, CYP4X1, CYP7A1, CYYR1, DACT3, DAGLA, DAPK2, DAW1, DBNDD2, DCLK2, DCLK3, DCN, DCSTAMP, DEFA1, DEFA1B, DEFA3, DEFA4, DENND2A, DENND5A, DEPDC7, DHH, DHRS3, DIPK2B, DKK3, DLEU7, DLL1, DLX5, DMKN, DMRTC2, DMTN, DNASE1L3, DNASE2B, DNTT, DOC2A, DOC2B, DOCK1, DOCK5, DOK2, DPP6, DPT, DPYS, DRC1, DRD3, DRGX, DSC2, DSCAM, DSCAML1, DTHD1, DTX1, DUSP15, DUSP9, DYSF, DZIP1, DZIP1L, EBF1, EBF2, EBF3, EBI3, ECEL1, ECM2, ECRG4, ECSCR, EDARADD, EDN1, EDNRA, EEPD1, EFNA2, EFNB3, EFS, EGF, EGFL7, EGFLAM, EGFR, EGLN3, EGR3, EGR4, EHD2, ELANE, ELF5, ELL3, ELMOD1, ELN, ELOVL2, EMCN, EMILIN2, EMP1, EMX2, EN1, EN2, ENDOU, ENG, ENPEP, ENPP2, EOMES, EPB41L3, EPHA2, EPHB3, EPHB6, EPX, ERFE, ERG, ERMN, ERRFI1, ESM1, ESPN, ETDB, ETS2, ETV3L, ETV7, EXOC3L1, F13A1, F2RL1, F2RL2, F5, FABP3, FABP4, FAM107A, FAM110D, FAM124B, FAM131B, FAM135B, FAM13C, FAM162B, FAM178B, FAM20A, FAM20C, FAM3D, FASLG, FAT3, FBLIM1, FBLN1, FBLN5, FBN3, FCAR, FCER1A, FCER1G, FCGR1A, FCGR2A, FCGR3A, FCGR3B, FCN1, FCN2, FCN3, FES, FEZ1, FFAR1, FFAR2, FFAR3, FFAR4, FGD5, FGF1, FGF18, FGF20, FGFBP2, FGR, FLRT2, FLT4, FLVCR2, FMO2, FN1, FNDC1, FNDC4, FNDC7, FNDC9, FOLR2, FOLR3, FOSL1, FOSL2, FOXC1, FOXC2, FOXE3, FOXL1, FPR1, FPR2, FPR3, FREM1, FRMD4A, FSCN1, FSCN3, FST, FSTL1, FUT7, FUT9, FXYD2, FXYD6, FYB1, FZD9, G0S2, GABRE, GAD1, GADD45B, GAL3ST4, GALNT5, GAPT, GASK1B, GATA1, GATA2, GATA6, GCG, GCKR, GCM1, GCOM1, GFI1B, GFPT2, GFRA1, GFRA2, GFY, GGT5, GGTA1, GHR, GHSR, GIMAP1, GIMAP4, GIMAP5, GIMAP6, GIMAP7, GIPC2, GJA1, GJA4, GJB6, GJD4, GLDN, GLI2, GLP1R, GLT1D1, GLUL, GNA14, GNA15, GNAT1, GNG12, GNG2, GNLY, GOLGA6C, GP1BB, GP5, GPBAR1, GPC2, GPNMB, GPR137B, GPR171, GPR18, GPR183, GPR21, GPR26, GPR27, GPR32, GPR34, GPR4, GPR42, GPR65, GPR68, GPR82, GPR84, GPR85, GPR87, GPRC5A, GPRC5B, GPX3, GPX8, GRAP2, GSDMA, GSN, GXYLT2, GYG2, GYPA, GYPB, GZMA, GZMB, GZMK, GZMM, HACD1, HAMP, HAPLN4, HAS1, HAS2, HAVCR2, HBA1, HBA2, HBB, HBG1, HBG2, HBM, HBQ1, HBZ, HCAR2, HCAR3, HCK, HCRTR2, HCST, HDC, HEMGN, HEPH, HES4, HHEX, HIF1A, HIF3A, HK3, HLA-DMB, HLA-DOA, HLA-DPA1, HLA-DPB1, HLA-DQA1, HLA-DQA2, HLA-DQB1, HLA-DRA, HLA-DRB1, HLA-DRB5, HMGA2, HMGCLL1, HMOX1, HNMT, HOATZ, HOXA10, HOXA11, HOXA13, HOXA7, HOXA9, HOXB5, HOXB6, HOXB8, HOXD8, HOXD9, HP, HPD, HPGDS, HPN, HPR, HRCT1, HRH1, HRH2, HS3ST2, HSD17B14, HSD17B2, HSPA1A, HSPA1B, HSPA6, HTR1F, HTR2A, HTRA1, HTRA3, HTRA4, ICOS, ID1, ID4, IDO1, IER3, IFIT1B, IFIT2, IFITM3, IGBP1C, IGF2, IGFBP2, IGFBP3, IGFBP4, IGFBP5, IGFBP7, IGLL1, IGLON5, IGSF10, IGSF21, IGSF3, IGSF6, IL10, IL18, IL18RAP, IL19, IL1B, IL1R1, IL1R2, IL1RN, IL20, IL27, IL2RA, IL2RB, IL31RA, IL33, IL33R, IL34, IL36R, IL4, IL40, IL7R, INHBA, INHBB, INSM2, INSYN1, IP6K3, IPCEF1, IQCN, IRAG1, IRAK3, IRF8, IRGM, IRX1, IRX2, IRX3, IRX6, ITGA1, ITGA2B, ITGA5, ITGA9, ITGAD, ITGAM, ITGAX, ITGB2, ITGB3, ITK, ITLN1, ITLN2, IZUMO1, JAML, JCAD, JPH2, KALRN, KCNE1, KCNE3, KCNH1, KCNH7, KCNJ10, KCNJ12, KCNJ15, KCNJ2, KCNJ4, KCNJ5, KCNJ8, KCNK10, KCNK17, KCNMA1, KCNMB1, KDR, KEL, KIF17, KIF26A, KIR2DL3, KIR2DS4, KIRREL1, KITLG, KLF1, KLK4, KLRB1, KLRC2, KLRC3, KLRC4, KLRD1, KLRK1, KNDC1, KREMEN1, KRT1, KRT13, KRT2, KRT23, KRT36, KRT5, KRT72, KRT73, KRTAP11-1, L1CAM, LAMA4, LAMB1, LAMB2, LAYN, LBP, LCK, LCN10, LCN2, LCN6, LCNL1, LDLRAD3, LEMD1, LEP, LFNG, LGALS12, LGALS2, LGI2, LGMN, LHFPL6, LHX3, LIF, LILRA1, LILRA2, LILRA4, LILRA5, LILRA6, LILRB2, LILRB3, LILRB5, LIMCH1, LIMS3, LIN7A, LINC02798, LINGO1, LIPA, LIPM, LIPN, LMO2, LMTK1, LONRF2, LONRF3, LOXHD1, LOXL1, LOXL3, LPAR1, LPAR5, LPL, LPO, LRG1, LRP3, LRP4, LRRC10B, LRRC15, LRRC25, LRRC32, LRRC4, LRRC43, LRTM2, LSMEM2, LST1, LTBP2, LTC4S, LTF, LUM, LY6G6C, LY6G6D, LY6G6F, LY6G6F-LY6G6D, LYNX1, LYPD1, LYPD2, LYPD3, LYVE1, LYZ, LZTS1, MAFB, MAFF, MALL, MAOB, MAP1LC3A, MAP1LC3C, MAP3K8, MARCO, MATK, MATN3, MBD3L3, MBOAT2, MCAM, MCEMP1, MDFI, MEDAG, MEFV, MEGF6, MEIS3, MEP1A, METTL21C, MFAP5, MFSD2B, MFSD6L, MGAM, MGP, MICAL2, MIDN, MINAR2, MLC1, MLXIPL, MME, MMP1, MMP13, MMP14, MMP19, MMP2, MMP25, MMP27, MMP8, MMP9, MMRN1, MNDA, MOV10L1, MPEG1, MPIG6B, MPO, MRC2, MRGPRD, MRGPRF, MRLN, MRO, MS4A14, MS4A2, MS4A3, MS4A4A, MS4A6A, MS4A6E, MS4A7, MSC, MSI1, MSLN, MSR1, MT1F, MT1G, MT1H, MT1M, MT2A, MTSS2, MUC2, MUSTN1, MXRA5, MYBPC3, MYBPHL, MYCT1, MYL3, MYL4, MYMX, MYO10, MYO1F, MYO7B, MYZAP, NANOS3, NCBP2L, NCF2, NCKAP5L, NCR1, NCR3, NCS1, NDST3, NECAB2, NECTIN2, NEU4, NEUROG2, NFAM1, NFE2, NGFR, NIBAN3, NID1, NINJ1, NKAIN1, NKG7, NLRC4, NLRP12, NLRP3, NMNAT2, NNMT, NOTCH3, NOVA2, NOX1, NPL, NPR1, NR1H3, NR2F1, NR4A3, NRARP, NRGN, NRIP3, NRP1, NRP2, NRXN2, NRXN3, NT5DC4, NTN4, NTNG2, NTSR1, NUPR1, NXF3, NYNRIN, OLFM1, OLFM4, OLFML2A, OLFML2B, OLFML3, OLIG1, OMD, OPALIN, OR2B11, OR2I1, OR51E1, OR6J1, ORM1, ORM2, OSCAR, OSM, OSMR, OTOA, OTOF, OTOP2, OTOP3, OXER1, P2RY1, P2RY12, P2RY13, P2RY14, P4HA3, PABPC5, PADI2, PADI4, PALM, PALMD, PAQR5, PAQR9, PARVA, PCK1, PCOLCE, PCSK2, PCSK9, PCYT1B, PDE1C, PDE2A, PDE6G, PDE9A, PDGFRA, PDGFRB, PDK4, PDLIM2, PDLIM4, PDZD4, PEAK3, PELI2, PER1, PF4, PF4V1, PFKFB3, PGA3, PGA4, PGA5, PGC, PGLYRP1, PHF24, PHOSPHO1, PI3, PID1, PIK3CD, PILRA, PKD2L1, PKLR, PLA1A, PLA2G7, PLA2R1, PLAAT5, PLAU, PLAUR, PLBD1, PLEKHG3, PLEKHG6, PLEKHH2, PLIN4, PLPPR3, PLVAP, PLXDC1, PLXDC2, PLXNA4, PLXND1, PMP2, PMP22, PNCK, PNMA8A, PNMA8B, PNPLA1, PNPLA3, PODN, POSTN, PPARG, PPBP, PPM1N, PPP1R14C, PPP1R17, PPP1R3C, PRAM1, PRDM14, PRDM16, PRELP, PREX2, PRF1, PRG2, PRG3, PRIMA1, PRKAR2B, PRKCG, PRKCH, PRL, PRND, PROK2, PROKR2, PROS1, PROSER2, PRR35, PRR5L, PRRG1, PRRT4, PRRX1, PRRX2, PRSS33, PRSS35, PRSS57, PRTG, PRTN3, PSTPIP2, PTAFR, PTCH2, PTCRA, PTGDS, PTGER2, PTGER4, PTGES, PTGFRN, PTGIR, PTGIS, PTGR1, PTH1R, PTH2R, PTHLH, PTPRE, PTX3, PXT1, PYGL, PYGM, RAB20, RAB32, RAB39A, RAB3C, RAB3IL1, RAB42, RAB44, RAG2, RAI14, RAMP1, RAMP3, RAP1GAP, RARRES1, RARRES2, RASD2, RASGEF1C, RASGRP2, RASGRP4, RASIP1, RASL11A, RASL12, RBMS3, RBP4, RBP7, RELT, RETN, RFPL1, RFTN1, RFX8, RGL4, RGMA, RHAG, RHBDL2, RHCE, RHOJ, RHOV, RIN2, RIN3, RIPK4, RIPOR3, RIPPLY3, RNASE1, RNASE2, RNASE3, RNF152, RNF175, RNF182, RNF217, RNF225, ROBO4, ROPN1L, ROR1, RRAD, RSPO1, RTN1, RTN4RL1, RTP5, RUBCNL, S100A12, S100A16, S100A8, S100A9, S100B, S100P, S1PR3, S1PR5, SALL4, SAP25, SASH1, SAT1, SAXO5, SCARA3, SCARA5, SCARF1, SCGB3A1, SCGN, SCIMP, SCML4, SCN1B, SCN4B, SCRT2, SCUBE2, SDC2, SDC3, SDC4, SDS, SEC14L3, SEC14L4, SELE, SELENBP1, SELENOP, SELP, SEMA3F, SEMA6B, SEMA7A, SEMG1, SEPTIN12, SEPTIN5, SERP2, SERPINA1, SERPINA3, SERPINA5, SERPINB10, SERPINB2, SERPINE1, SERPINF1, SERPING1, SERTAD4, SESN3, SEZ6, SFRP1, SFRP4, SFRP5, SFTPA1, SGCG, SGMS2, SH2D1A, SH2D1B, SH3PXD2B, SH3TC2, SHANK1, SHANK3, SHC2, SHD, SHE, SHH, SHISA7, SHISA8, SHOX, SIGLEC1, SIGLEC10, SIGLEC11, SIGLEC12, SIGLEC14, SIGLEC15, SIGLEC16, SIGLEC5, SIGLEC7, SIGLEC8, SIGLEC9, SIRPB2, SIX4, SLAMF8, SLC11A1, SLC12A7, SLC14A1, SLC19A3, SLC1A2, SLC1A3, SLC22A16, SLC22A2, SLC22A3, SLC24A4, SLC26A8, SLC28A1, SLC2A14, SLC2A3, SLC2A4, SLC2A9, SLC30A2, SLC35D3, SLC37A2, SLC38A3, SLC39A12, SLC40A1, SLC4A1, SLC4A3, SLC5A1, SLC5A9, SLC6A1, SLC6A3, SLC7A10, SLC7A3, SLC7A8, SLCO1C1, SLCO2B1, SLIT3, SLPI, SMIM24, SMIM3, SMO, SMPDL3A, SMTNL2, SNCA, SNCG, SOBP, SOFU1, SORL1, SOST, SOWAHA, SOX13, SOX17, SOX18, SOX9, SPAAR, SPACA4, SPARCL1, SPATA31C1, SPDEF, SPHK1, SPIC, SPNS3, SPRY2, SPSB4, SPTA1, SRPX, SRPX2, ST18, ST6GALNAC1, ST6GALNAC2, ST8SIA6, STAB1, STAB2, STAC3, STC1, STEAP4, STRA8, STYK1, STYXL2, SUCNR1, SULT1C2, SULT4A1, SVEP1, SWAP70, SYDE1, SYN1, SYNGR3, SYT11, SYT5, SYT6, SYTL4, TACSTD2, TAL1, TAMALIN, TARM1, TAS1R2, TBC1D4, TBX18, TC2N, TCF7, TCF7L2, TCHH, TCIM, TCL1A, TCL1B, TCN1, TDRD10, TDRD6, TDRD9, TEAD2, TEK, TENM2, TENT5B, TEX14, TF, TFCP2L1, TFF3, TFPI, TFPI2, TFR2, TGFBI, TGM2, TGM3, TGM5, THBD, THBS1, THEMIS, THRSP, TIE1, TIMD4, TIMP3, TIMP4, TINAGL1, TIPE2, TIPE3, TKTL1, TKTL2, TLR2, TLR8, TM4SF1, TM4SF18, TM6SF2, TMA7B, TMC7, TMEM130, TMEM132C, TMEM132D, TMEM150C, TMEM158, TMEM176A, TMEM176B, TMEM200B, TMEM204, TMEM233, TMEM255B, TMEM26, TMEM35A, TMEM40, TMEM61, TMEM71, TMEM88, TMEM92, TMIGD2, TMIGD3, TMPRSS11E, TMPRSS4, TMT1B, TNC, TNF, TNFAIP6, TNFRSF10C, TNFRSF12A, TNFRSF1B, TNFRSF21, TNFRSF9, TNFSF11, TNFSF13B, TNFSF14, TNMD, TNNI2, TNNI3, TNNT3, TNS1, TPPP3, TPSAB1, TPSB2, TRABD2B, TRARG1, TREM1, TREM2, TREML1, TREML4, TRH, TRHDE, TRIM10, TRIM50, TRIM6, TRNP1, TRPM3, TRPV4, TSHZ3, TSPAN15, TSPAN18, TSPO2, TSSK2, TTC24, TTC39C, TTYH3, TUBAL3, TUBB1, TWIST2, TYROBP, UBASH3A, UBASH3B, UGT2B11, UNC45B, UNC5A, UPB1, USH1G, UST, UTS2, VASH1, VASN, VAT1L, VCAM1, VCAN, VENTX, VGLL3, VIT, VMO1, VNN2, VPREB1, VPREB3, VSIG4, VSTM1, VWA1, VWF, WFDC1, WIF1, WNT7A, WNT8A, XCL2, XG, XIRP1, ZBED2, ZBTB16, ZCCHC12, ZDHHC19, ZEB2, ZMYND15, ZNF366, ZNF385A, ZNF385D, ZNF683, ZNF703, ZNF80, ZNF831, ZP2, ZYX

Column: mmc1.xlsx-Upregulated_genes-hgnc_symbol
Genes (1648): A2M, A4GNT, ABCA13, ABCA8, ABCB5, ABCC3, ABCC8, ABCG4, ABI3, ABLIM3, ABO, ABTB3, ACAN, ACKR1, ACKR5, ACOD1, ACP3, ACSL1, ACSL6, ACSM2A, ACSM5, ACTC1, ACTN1, ACVRL1, ADAM12, ADAM33, ADAMTS10, ADAMTS18, ADAMTS19, ADAMTS2, ADAMTS5, ADAMTS7, ADAMTS9, ADAMTSL2, ADAP1, ADARB2, ADCY4, ADCYAP1, ADGB, ADGRA2, ADGRE1, ADGRE2, ADGRE3, ADGRF4, ADGRF5, ADGRG3, ADGRG4, ADGRL4, ADH1B, ADIPOQ, ADIRF, ADORA1, ADORA3, ADRA2B, AFAP1L1, AFAP1L2, AFF3, AGT, AGTR1, AGXT, AHSP, AIF1, AKR1C2, ALAS2, ALDH1A1, ALDH1A3, ALOX15, ALOX15B, ALPG, ALPL, ALPP, AMHR2, AMOTL2, ANGPT4, ANGPTL4, ANGPTL8, ANK1, ANKRD1, ANKRD22, ANKRD34B, ANKRD65, ANO1, ANPEP, ANTXRL, ANXA8L1, AOAH, APCDD1, APLNR, APOA2, APOB, APOBEC3A, APOBR, APOC1, APOC2, APOC4, APOD, APOE, APOL4, AQP1, AQP8, AQP9, ARAP3, ARG1, ARHGAP24, ARHGAP29, ARHGAP8, ARHGEF10, ARHGEF15, ARMH1, ARPP21, ARRB1, ARRB2, ARSJ, ART4, ASB15, ASCL2, ASGR1, ASGR2, ASPA, ASPN, ASPNAT, ASTL, ATOH8, ATP1A2, ATP1A4, ATP1B2, ATP4A, ATP6V0D2, ATP8B4, AXL, AZU1, B3GNT5, B3GNT7, B3GNT8, BAIAP2, BARX2, BASP1, BCAM, BCL11B, BCL2A1, BCL6, BCL7A, BEX1, BGN, BHMT2, BICC1, BIRC7, BMF, BMP3, BMP5, BMX, BNIP5, BPI, BPIFB1, BPIFB4, BST1, BTNL3, BTNL8, C11orf87, C11orf91, C11orf96, C14orf180, C1QA, C1QB, C1QC, C1QTNF1, C1QTNF12, C1QTNF5, C1S, C1orf116, C1orf162, C2CD4B, C3, C3AR1, C4BPA, C5AR1, C7, C8B, CA1, CA12, CA2, CA4, CABP4, CABP5, CACNA1G, CACNA1H, CACNA1I, CADM3, CALCR, CALD1, CALY, CAMK1G, CAMK2A, CAMK2N1, CAMP, CAPSL, CASR, CASS4, CASZ1, CATSPERD, CAVIN1, CAVIN2, CBLL2, CCBE1, CCDC170, CCDC33, CCDC8, CCDC80, CCIN, CCK, CCL13, CCL14, CCL15, CCL16, CCL18, CCL19, CCL2, CCL20, CCL22, CCL23, CCL24, CCL3L1, CCL3L3, CCL4, CCL4L1, CCL4L2, CCL7, CCL8, CCM2L, CCN1, CCN2, CCNA1, CCNJL, CCR4, CCR6, CCR7, CD101, CD14, CD163, CD177, CD1A, CD1B, CD1C, CD1E, CD2, CD209, CD22, CD247, CD248, CD300E, CD300LB, CD300LD, CD300LF, CD300LG, CD34, CD36, CD3D, CD3G, CD4, CD40LG, CD5L, CD68, CD7, CD72, CD80, CD81, CD83, CD84, CD8A, CD93, CDA, CDC42EP5, CDCP1, CDH11, CDH16, CDH5, CDH6, CDO1, CDR2L, CDX2, CEACAM3, CEACAM4, CEACAM6, CEACAM8, CEBPA, CEBPD, CEBPE, CES1, CETP, CFAP45, CFAP97D1, CFD, CFP, CGA, CH25H, CHI3L1, CHL1, CHRDL1, CHRNA1, CHRNA4, CHST1, CHST13, CIDEA, CILP2, CIMAP1D, CLC, CLCA2, CLCN1, CLDN1, CLDN10, CLDN5, CLEC10A, CLEC12A, CLEC12B, CLEC14A, CLEC17A, CLEC1B, CLEC3B, CLEC4C, CLEC4D, CLEC4E, CLEC4F, CLEC4G, CLEC4M, CLEC5A, CLEC6A, CLMP, CLTCL1, CLXN, CMKLR1, CMTM2, CMTM3, CMTM5, CNDP1, CNIH2, CNKSR3, CNMD, CNN1, CNR1, CNR2, CNRIP1, CNTFR, CNTNAP3, COL12A1, COL14A1, COL15A1, COL16A1, COL17A1, COL18A1, COL1A1, COL23A1, COL26A1, COL2A1, COL3A1, COL4A1, COL4A2, COL5A1, COL5A3, COL6A1, COL6A2, COL6A5, COL8A1, COL8A2, COLEC12, CORO2A, CORO2B, COX4I2, COX6A2, COX7A1, COXFA4L3, CP, CPA3, CPB1, CPLX4, CPM, CPN2, CPNE2, CPXM1, CPZ, CR1, CR1L, CRABP1, CRB1, CRH, CRISP2, CRISP3, CRISPLD2, CRTAC1, CRTAM, CRYAB, CRYBA4, CSF1, CSF1R, CSF2RA, CSF3, CSF3R, CSNK1A1L, CST7, CSTA, CTBP2, CTRB2, CTRC, CTSB, CTSE, CTSG, CTSL, CTTNBP2NL, CX3CL1, CXCL1, CXCL10, CXCL11, CXCL12, CXCL14, CXCL16, CXCL2, CXCL3, CXCL5, CXCL6, CXCL8, CXCL9, CXCR1, CXCR2, CYGB, CYP19A1, CYP1B1, CYP26B1, CYP27A1, CYP27C1, CYP2S1, CYP4F2, CYP4F22, CYP4F3, CYP4X1, CYP7A1, CYYR1, DACT3, DAGLA, DAPK2, DAW1, DBNDD2, DCLK2, DCLK3, DCN, DCSTAMP, DEFA1, DEFA1B, DEFA3, DEFA4, DENND2A, DENND5A, DEPDC7, DHH, DHRS3, DIPK2B, DKK3, DLEU7, DLL1, DLX5, DMKN, DMRTC2, DMTN, DNASE1L3, DNASE2B, DNTT, DOC2A, DOC2B, DOCK1, DOCK5, DOK2, DPP6, DPT, DPYS, DRC1, DRD3, DRGX, DSC2, DSCAM, DSCAML1, DTHD1, DTX1, DUSP15, DUSP9, DYSF, DZIP1, DZIP1L, EBF1, EBF2, EBF3, EBI3, ECEL1, ECM2, ECRG4, ECSCR, EDARADD, EDN1, EDNRA, EEPD1, EFNA2, EFNB3, EFS, EGF, EGFL7, EGFLAM, EGFR, EGLN3, EGR3, EGR4, EHD2, ELANE, ELF5, ELL3, ELMOD1, ELN, ELOVL2, EMCN, EMILIN2, EMP1, EMX2, EN1, EN2, ENDOU, ENG, ENPEP, ENPP2, EOMES, EPB41L3, EPHA2, EPHB3, EPHB6, EPX, ERFE, ERG, ERMN, ERRFI1, ESM1, ESPN, ETDB, ETS2, ETV3L, ETV7, EXOC3L1, EXOC3L2, F13A1, F2RL1, F2RL2, F5, FABP3, FABP4, FAM107A, FAM110D, FAM124B, FAM131B, FAM135B, FAM13C, FAM162B, FAM178B, FAM20A, FAM20C, FAM3D, FASLG, FAT3, FBLIM1, FBLN1, FBLN5, FBN3, FCAR, FCER1A, FCER1G, FCGR1A, FCGR2A, FCGR3A, FCGR3B, FCN1, FCN2, FCN3, FES, FEZ1, FFAR1, FFAR2, FFAR3, FFAR4, FGD5, FGF1, FGF18, FGF20, FGFBP2, FGR, FLRT2, FLT4, FLVCR2, FMO2, FN1, FNDC1, FNDC4, FNDC7, FNDC9, FOLR2, FOLR3, FOSL1, FOSL2, FOXC1, FOXC2, FOXE3, FOXL1, FPR1, FPR2, FPR3, FREM1, FRMD4A, FSCN1, FSCN3, FST, FSTL1, FUT7, FUT9, FXYD2, FXYD6, FYB1, FZD9, G0S2, GABRE, GAD1, GADD45B, GAL3ST4, GALNT5, GAPT, GASK1B, GATA1, GATA2, GATA6, GCG, GCKR, GCM1, GCOM1, GDF10, GFI1B, GFPT2, GFRA1, GFRA2, GFY, GGT5, GGTA1, GHR, GHSR, GIMAP1, GIMAP4, GIMAP5, GIMAP6, GIMAP7, GIPC2, GJA1, GJA4, GJB6, GJD4, GLDN, GLI2, GLP1R, GLT1D1, GLUL, GNA14, GNA15, GNAT1, GNG12, GNG2, GNLY, GOLGA6C, GP1BB, GP5, GPBAR1, GPC2, GPIHBP1, GPNMB, GPR137B, GPR171, GPR18, GPR183, GPR21, GPR26, GPR27, GPR32, GPR34, GPR4, GPR42, GPR65, GPR68, GPR82, GPR84, GPR85, GPR87, GPRC5A, GPRC5B, GPX3, GPX8, GRAP2, GSDMA, GSN, GXYLT2, GYG2, GYPA, GYPB, GZMA, GZMB, GZMK, GZMM, H3-7, HACD1, HAMP, HAPLN4, HAS1, HAS2, HAVCR2, HBA1, HBA2, HBB, HBG1, HBG2, HBM, HBQ1, HBZ, HCAR2, HCAR3, HCK, HCRTR2, HCST, HDC, HEMGN, HEPH, HES4, HHEX, HIF1A, HIF3A, HK3, HLA-DMB, HLA-DOA, HLA-DPA1, HLA-DPB1, HLA-DQA1, HLA-DQA2, HLA-DQB1, HLA-DRA, HLA-DRB1, HLA-DRB5, HMGA2, HMGCLL1, HMOX1, HNMT, HOATZ, HOXA10, HOXA11, HOXA13, HOXA7, HOXA9, HOXB5, HOXB6, HOXB8, HOXD8, HOXD9, HP, HPD, HPGDS, HPN, HPR, HRCT1, HRH1, HRH2, HS3ST2, HSD17B14, HSD17B2, HSPA1A, HSPA1B, HSPA6, HTR1F, HTR2A, HTRA1, HTRA3, HTRA4, ICOS, ID1, ID4, IDO1, IER3, IFIT1B, IFIT2, IFITM3, IGF2, IGFBP2, IGFBP3, IGFBP4, IGFBP5, IGFBP7, IGL, IGLL1, IGLON5, IGSF10, IGSF21, IGSF3, IGSF6, IL10, IL18, IL18RAP, IL19, IL1B, IL1R1, IL1R2, IL1RN, IL20, IL27, IL2RA, IL2RB, IL31RA, IL33, IL33R, IL34, IL36R, IL4, IL40, IL7R, INHBA, INHBB, INSM2, INSYN1, IP6K3, IPCEF1, IQCN, IRAG1, IRAK3, IRF8, IRGM, IRX1, IRX2, IRX3, IRX6, ITGA1, ITGA2B, ITGA5, ITGA9, ITGAD, ITGAM, ITGAX, ITGB2, ITGB3, ITK, ITLN1, ITLN2, IZUMO1, JAML, JCAD, JPH2, KALRN, KCNE1, KCNE3, KCNH1, KCNH7, KCNJ10, KCNJ12, KCNJ15, KCNJ2, KCNJ4, KCNJ5, KCNJ8, KCNK10, KCNK17, KCNMA1, KCNMB1, KDR, KEL, KIF17, KIF26A, KIR2DL3, KIR2DS4, KIRREL1, KITLG, KLF1, KLK4, KLRB1, KLRC2, KLRC3, KLRC4, KLRC4-KLRK1, KLRD1, KLRK1, KNDC1, KREMEN1, KRT1, KRT13, KRT2, KRT23, KRT36, KRT5, KRT72, KRT73, KRTAP11-1, L1CAM, LAMA4, LAMB1, LAMB2, LAYN, LBP, LCK, LCN10, LCN2, LCN6, LCNL1, LDLRAD3, LEMD1, LEP, LFNG, LGALS12, LGALS2, LGI2, LGMN, LHFPL6, LHX3, LIF, LILRA1, LILRA2, LILRA3, LILRA4, LILRA5, LILRA6, LILRB2, LILRB3, LILRB5, LIMCH1, LIMS3, LIN7A, LINGO1, LIPA, LIPM, LIPN, LMO2, LMTK1, LOC102724197, LOC102724971, LONRF2, LONRF3, LOXHD1, LOXL1, LOXL3, LPAR1, LPAR5, LPL, LPO, LRG1, LRP3, LRP4, LRRC10B, LRRC15, LRRC25, LRRC32, LRRC4, LRRC43, LRTM2, LSMEM2, LST1, LTBP2, LTC4S, LTF, LUM, LY6G6C, LY6G6D, LY6G6F, LYNX1, LYPD1, LYPD2, LYPD3, LYVE1, LYZ, LZTS1, MAFB, MAFF, MALL, MAOB, MAP1LC3A, MAP1LC3C, MAP3K8, MARCO, MATK, MATN3, MBD3L3, MBOAT2, MCAM, MCEMP1, MDFI, MEDAG, MEFV, MEGF6, MEIS3, MEP1A, METTL21C, MFAP5, MFSD2B, MFSD6L, MGAM, MGP, MICAL2, MIDN, MINAR2, MLC1, MLXIPL, MME, MMP1, MMP12, MMP13, MMP14, MMP19, MMP2, MMP25, MMP27, MMP28, MMP8, MMP9, MMRN1, MNDA, MOV10L1, MPEG1, MPIG6B, MPO, MRC1, MRC2, MRGPRD, MRGPRF, MRLN, MRO, MS4A14, MS4A2, MS4A3, MS4A4A, MS4A6A, MS4A6E, MS4A7, MSC, MSI1, MSLN, MSR1, MT1F, MT1G, MT1H, MT1M, MT2A, MTSS2, MUC2, MUSTN1, MXRA5, MYBPC3, MYBPHL, MYCT1, MYL3, MYL4, MYO10, MYO1F, MYO7B, MYZAP, NANOS3, NBL1, NCBP2L, NCF2, NCKAP5L, NCOR2, NCR1, NCR3, NCS1, NDST3, NECAB2, NECTIN2, NEU4, NEUROG2, NFAM1, NFE2, NGFR, NIBAN3, NID1, NINJ1, NKAIN1, NKG7, NLRC4, NLRP12, NLRP3, NMNAT2, NNMT, NOTCH3, NOVA2, NOX1, NPL, NPR1, NR1H3, NR2F1, NR4A3, NRARP, NRGN, NRIP3, NRP1, NRP2, NRXN2, NRXN3, NT5DC4, NTN4, NTNG2, NTSR1, NUPR1, NXF3, NYNRIN, OLFM1, OLFM4, OLFML2A, OLFML2B, OLFML3, OLIG1, OMD, OPALIN, OR2B11, OR2I1, OR51E1, OR6J1, ORM1, ORM2, OSCAR, OSM, OSMR, OTOA, OTOF, OTOP2, OTOP3, OXER1, P2RY1, P2RY12, P2RY13, P2RY14, P4HA3, PABPC5, PADI2, PADI4, PALM, PALMD, PAQR5, PAQR9, PARVA, PCK1, PCOLCE, PCSK2, PCSK9, PCYT1B, PDE1C, PDE2A, PDE6G, PDE9A, PDGFRA, PDGFRB, PDK4, PDLIM2, PDLIM4, PDZD4, PEAK3, PELI2, PER1, PF4, PF4V1, PFKFB3, PGA3, PGA4, PGA5, PGC, PGLYRP1, PHOSPHO1, PI3, PID1, PIK3CD, PIK3R6, PILRA, PKD2L1, PKLR, PLA1A, PLA2G7, PLA2R1, PLAAT5, PLAU, PLAUR, PLBD1, PLEKHG3, PLEKHG6, PLEKHH2, PLIN4, PLVAP, PLXDC1, PLXDC2, PLXNA4, PLXND1, PMP2, PMP22, PNCK, PNMA8A, PNMA8B, PNPLA1, PNPLA3, PODN, POSTN, PPARG, PPBP, PPM1N, PPP1R14C, PPP1R17, PPP1R3C, PRAM1, PRDM14, PRDM16, PRELP, PREX2, PRF1, PRG2, PRG3, PRIMA1, PRKAR2B, PRKCG, PRKCH, PRL, PRND, PROK2, PROKR2, PROS1, PROSER2, PRR35, PRR5L, PRRG1, PRRT4, PRRX1, PRRX2, PRSS33, PRSS35, PRSS57, PRTG, PRTN3, PSTPIP2, PTAFR, PTCH2, PTCRA, PTGDS, PTGER2, PTGER4, PTGES, PTGFRN, PTGIR, PTGIS, PTGR1, PTH1R, PTH2R, PTHLH, PTPRE, PTX3, PXT1, PYGL, PYGM, RAB20, RAB32, RAB39A, RAB3C, RAB3IL1, RAB42, RAB44, RAG2, RAI14, RAMP1, RAMP3, RAP1GAP, RARRES1, RARRES2, RASD2, RASGEF1C, RASGRP2, RASGRP4, RASIP1, RASL11A, RASL12, RBMS3, RBP4, RBP7, RELT, RETN, RFPL1, RFTN1, RFX8, RGL4, RGMA, RHAG, RHBDL2, RHCE, RHOJ, RHOV, RIN2, RIN3, RIPK4, RIPOR3, RIPPLY3, RNASE1, RNASE2, RNASE3, RNF152, RNF175, RNF182, RNF217, ROBO4, ROPN1L, ROR1, RRAD, RSPO1, RTN1, RTN4RL1, RUBCNL, S100A12, S100A16, S100A8, S100A9, S100B, S100P, S1PR3, S1PR5, SALL4, SAP25, SASH1, SAT1, SAXO5, SCARA3, SCARA5, SCARF1, SCGB3A1, SCGN, SCIMP, SCML4, SCN1B, SCN4B, SCRT2, SCUBE2, SDC2, SDC3, SDC4, SDS, SEC14L3, SEC14L4, SELE, SELENBP1, SELENOP, SELP, SEMA3F, SEMA6B, SEMA7A, SEMG1, SERP2, SERPINA1, SERPINA3, SERPINA5, SERPINB10, SERPINB2, SERPINE1, SERPINF1, SERPING1, SERTAD4, SESN3, SEZ6, SFRP1, SFRP4, SFRP5, SFTPA1, SGCG, SGMS2, SH2D1A, SH2D1B, SH3PXD2B, SH3TC2, SHANK1, SHANK3, SHC2, SHD, SHE, SHH, SHISA7, SHISA8, SHOX, SIGLEC1, SIGLEC10, SIGLEC11, SIGLEC12, SIGLEC14, SIGLEC15, SIGLEC16, SIGLEC5, SIGLEC7, SIGLEC8, SIGLEC9, SIRPB2, SIX4, SLAMF8, SLC11A1, SLC12A7, SLC14A1, SLC19A3, SLC1A2, SLC1A3, SLC22A16, SLC22A2, SLC22A3, SLC24A4, SLC26A8, SLC28A1, SLC2A14, SLC2A3, SLC2A4, SLC2A9, SLC30A2, SLC35D3, SLC37A2, SLC38A3, SLC39A12, SLC40A1, SLC4A1, SLC4A3, SLC5A1, SLC5A9, SLC6A1, SLC6A3, SLC7A10, SLC7A3, SLC7A8, SLCO1C1, SLCO2B1, SLIT3, SLPI, SMIM24, SMIM3, SMO, SMPDL3A, SMTNL2, SNCA, SNCG, SOBP, SOFU1, SORL1, SOST, SOWAHA, SOX13, SOX17, SOX18, SOX9, SPAAR, SPACA4, SPARCL1, SPATA31C1, SPATS1, SPDEF, SPHK1, SPIC, SPNS3, SPRY2, SPSB4, SPTA1, SRPX, SRPX2, ST18, ST6GALNAC1, ST6GALNAC2, ST8SIA6, STAB1, STAB2, STAC3, STC1, STEAP4, STRA8, STYK1, SUCNR1, SULT1C2, SULT4A1, SVEP1, SWAP70, SYDE1, SYN1, SYNGR3, SYT11, SYT5, SYT6, SYTL4, TACSTD2, TAL1, TAMALIN, TARM1, TAS1R2, TBC1D4, TBX18, TC2N, TCEAL6, TCF7, TCF7L2, TCHH, TCIM, TCL1A, TCL1B, TCN1, TDRD10, TDRD6, TDRD9, TEAD2, TEK, TENM2, TENT5B, TEX14, TF, TFCP2L1, TFF3, TFPI, TFPI2, TFR2, TGFBI, TGM2, TGM3, TGM5, THBD, THBS1, THEMIS, THRSP, TIE1, TIMD4, TIMP3, TIMP4, TINAGL1, TIPE2, TIPE3, TKTL1, TKTL2, TLR2, TLR8, TM4SF1, TM4SF18, TM6SF2, TMC7, TMEM130, TMEM132C, TMEM132D, TMEM150C, TMEM158, TMEM176A, TMEM176B, TMEM200B, TMEM204, TMEM233, TMEM255B, TMEM26, TMEM35A, TMEM40, TMEM61, TMEM71, TMEM88, TMEM92, TMIGD2, TMPRSS11E, TMPRSS4, TMT1B, TNC, TNF, TNFAIP6, TNFRSF10C, TNFRSF12A, TNFRSF1B, TNFRSF21, TNFRSF9, TNFSF11, TNFSF13B, TNFSF14, TNMD, TNNI2, TNNI3, TNNT3, TNS1, TPPP3, TPSAB1, TPSB2, TRABD2B, TRARG1, TREM1, TREM2, TREML1, TREML4, TRH, TRHDE, TRIL, TRIM10, TRIM50, TRIM6, TRNP1, TRPM3, TRPV4, TSHZ3, TSPAN15, TSPAN18, TSPO2, TSSK2, TTC24, TTC39C, TTYH3, TUBAL3, TUBB1, TUBB3, TWIST2, TYROBP, UBASH3A, UBASH3B, UGT2B11, UNC45B, UNC5A, UPB1, USH1G, UST, UTS2, VASH1, VASN, VAT1L, VCAM1, VCAN, VENTX, VGLL3, VIT, VMO1, VNN2, VPREB1, VPREB3, VSIG4, VSTM1, VWA1, VWF, WFDC1, WIF1, WNT7A, WNT8A, XCL2, XG, XIRP1, ZBED2, ZBTB16, ZCCHC12, ZDHHC19, ZEB2, ZMYND15, ZNF366, ZNF385A, ZNF385D, ZNF488, ZNF683, ZNF703, ZNF80, ZNF831, ZP2, ZYX
